Paper: PMC7463386
Source: Rummagene, which extracts columns of genes from supplementary tables. Genes are given as human symbols even where the study used another organism, and not in the table's order.

Column: BMRI2020-2862701.nxml--Gene_symbol
Caption: SPARC, SPP1, TIMP1, UBE2C, CCNB1, CD44, CXCL8, COL3A1, COL5A2, and THBS1 (Figure 3(b) and **Table 1**  15 hub DEGs in the PPI networksFN1COL1A1COL1A2COL3A1CD44SPARCFBN1BGNUBE2CSPP1TIMP1THBS1COL5A2CXCL8CCNB1
Genes (15): UBE2C, COL3A1, THBS1, TIMP1, SPP1, BGN, COL5A2, COL1A1, SPARC, FN1, CCNB1, CXCL8, FBN1, COL1A2, CD44
